Paper: PMC13056098
Gene lists read by software from the paper's tables and supplementary files (Rummagene). Names were converted to human gene symbols, whatever the organism studied; row order is not kept.

Column: pnas.2521848123.sapp.pdf-3-Gene_Name
Genes (10): B4GALT5, B4GALNT1, B3GNT5, GOLPH3, FUT4, ST6GALNAC6, ORMDL3, SLC33A1, B3GNT3, B3GNT2

Column: pnas.2521848123.sd02.xlsx-Sheet1-Amplified_genes
Genes (207): ESRRG, CDK9, CUL1, STAMBPL1, RPF2, CDON, SASH1, ELAC2, CDH18, USP25, WWC1, TPX2, ZC3H13, MAP2K3, ITPR1, TRIP12, BACH1, NCAPD3, ZMYND8, TOP3A, CSNK2A1, INO80, YWHAQ, ARHGEF3, RHEB, NSUN6, CTTN, THOC7, MED1, INTS9, IKZF2, WNK1, RIT1, INTS6, PARD3, ULK1, WDR12, FNTA, RAPGEF1, STRAP, CLOCK, AGAP1, ANK3, XPO7, PRKCZ, RICTOR, EXOC4, NLRC5, GRB2, SIRT6, MED31, MAP2K7, MED16, CAPZA1, GNA13, SNX18, TLE4, DDX11, XRCC6, DYRK1A, HDAC7, RAD52, EGR3, ARHGAP32, RASA1, ADK, HUS1, AGO2, MAML3, KIF20B, MSL3, CSNK1D, ORC4, GSPT1, FZD5, ZMYND11, MED4, MED23, CNOT2, ACACA, HDAC9, ZRANB1, GADD45B, SMARCA2, FYN, SAV1, MCPH1, UBE3A, RBPJ, RAP1B, AARS1, PLK2, ID4, KSR1, PKN2, HIPK1, HSPA8, PPP4R2, CDK2, MRPL15, PTPN3, PTPN1, NEIL2, UFM1, TAF5L, MYL12A, RPS12, RAD9A, POU2F1, PDS5A, NSUN2, FLNB, ZNF254, RIPK1, PRKCA, WWOX, FAF1, UQCRFS1, RPS6KA2, GAPDH, PER2, CLASP2, SAP18, TRA2B, NUP160, RAPGEF2, LRIG1, WBP11, STAT1, MAGI2, CTR9, NRIP1, RNF4, RCOR1, DLGAP1, CDKN2B, ARF1, POLA1, PPP2R2A, NEDD4L, EIF4G3, XRCC2, KDM2A, TCF4, KDM6B, PAXIP1, NCK2, PAFAH1B1, GATA6, LGR5, KDM1A, SMYD3, MAD1L1, KDM5B, SCO2, GFRA1, ATRIP, TP73, PSEN2, POLR2E, FZR1, NUP54, NAP1L4, MGA, SEC61G, SUGT1, PTBP1, NCAPG2, EEF2, NDUFV2, RAP1A, KDM4B, TRAF3, MRPL17, ATP6V1E1, CD2AP, DDX17, NDEL1, FGF20, KLF5, CTBP2, YAP1, SLC38A9, FER, APP, HDAC4, ASCC3, CLUH, PPARA, ZWINT, EPHA5, H2AC25, NUP133, CTTNBP2, RPL26, CUL5, NRG3, KLHL9, ALB, ELAVL2, DDX1, DCTN6, DENR, EHMT1, PDE4D, VAC14, SMARCC1

Column: pnas.2521848123.sd03.xlsx-Sheet1-Amplification_based_oncogene
Genes (127): SMAD4, GPC5, CCNE1, FADD, NF1, PAX5, MLH1, CKS1B, CCND2, AKT2, BRCA1, CACNA1E, PRDM1, RAB23, CDK4, AXIN1, AURKA, NSD3, SUFU, ALK, ARID1A, MDM4, EGFR, STARD3, BAG4, NTRK1, TSC2, CCND1, ARPC1A, PTK6, CDKN2A, MAP2K4, MTDH, PAX9, SOX2, ZNF217, E2F3, PBRM1, YEATS4, EMSY, RAB25, MET, MYCL, COPS3, MAP3K5, YWHAQ, RB1, SHH, MEN1, YWHAB, SHC1, JUN, LRP1B, KIT, FANCA, AKT3, IST1, CDC6, ZNF639, MYCN, BRCA2, RPS6KB1, PPM1D, FBXO11, DYRK2, GATA6, LATS2, TSC1, REL, RAF1, PLA2G10, STK11, RUVBL1, BCL2L2, SMARCB1, APC, MYC, MSH2, PRKCI, KRAS, CDK6, YAP1, AMER1, MECOM, BIRC3, NCOA3, SKP2, MITF, FGFR1, TNFAIP3, TCIM, LSM1, GRB7, FANCC, WT1, DROSHA, PIK3CA, FANCD2, EIF5A2, BIRC2, KDM6A, FLT4, EEF1A2, TRIB1, ATM, ERG, KAT6A, CDKN2C, MDM2, AR, VHL, PAK1, DCUN1D1, NF2, LMO1, YWHAZ, MED29, SMURF1, PTEN, ERBB2, NKX2-8, NKX2-1, APOBEC3B, CHD1L, IKZF1, GPC3, FBXW7

Column: pnas.2521848123.sd04.xlsx-Sheet1-Unnamed_29
Genes (264): DYRK3, MAPK9, CDK15, KSR2, PDGFRA, PLK1, CHEK1, PRKDC, EIF2AK4, MAPK7, LATS1, LYN, EPHA3, LTK, PRKG2, PRKX, PKD1, DDR2, CDC7, LCK, BRD2, MAP3K21, PRKAA2, PAK6, CDKL5, MAP4K5, LRRK2, BMX, DYRK4, CDK1, RIPK1, CDK14, ULK2, MAP2K4, MAPK8, SYK, PRKG1, LIMK1, MAP3K11, RAF1, BMPR2, SCYL1, MAP2K1, JAK2, TBK1, CDK8, SRPK2, TRRAP, ERBB3, CDK7, EGFR, EIF2AK2, TWF1, ENO1, AURKC, EPHB4, FGFR2, RET, CDK16, SRPK1, GTF2F1, CLK1, EPHB2, ACVR1, CSK, PLK4, RIPK4, AKT1, EPHA4, PTK6, PIM1, SRC, DCLK1, AKT2, RIOK1, MTOR, STK24, LMTK2, MAP2K7, PTK2B, HCK, ARAF, EPHB1, MARK4, WNK4, TNK1, RIOK2, NLK, TYRO3, FLT4, YES1, AURKB, RPS6KA2, MAP4K1, AXL, RPS6KA3, PKN1, BCKDK, PAK1, LATS2, MAP2K3, BTK, MAPK1, MELK, PAK3, MOK, CDK12, EML4, RPS6KA4, EIF2AK1, CDC42BPG, NTRK2, GRK2, CDKL2, ROR2, GUK1, CDK6, MKNK2, KDR, MAP3K10, MARK1, TYK2, NEK3, WNK1, FGR, PDGFRB, PIM2, NEK6, MAP3K9, PLK3, EPHA2, CDK18, MAPKAPK2, CDK11A, MARK3, FES, PTK2, FLT1, AKT3, BCR, PIKFYVE, FER, TWF2, DAPK3, JAK1, SGK1, ILK, CDK9, MAPKAPK5, CAMK4, ERBB2, MST1, PRP4K, MAP3K6, AAK1, DDR1, MAPK3, MKNK1, MAK, RIPK2, PDK2, NEK2, PAK4, SMG1, ULK3, RPS6KA5, OSR1, HIPK2, ROS1, GRK5, RPS6KB2, BLK, GSK3B, WEE1, CHEK2, PBK, TXK, INSR, HIPK1, IRAK4, WNK3, ITK, EPHB3, ABL1, MARK2, CDK2, BUB1B, TEK, NTRK3, GRK7, EEF1A1, NTRK1, CDK5, MAPK10, PKD2, FGFR3, MERTK, CAMKV, IGF1R, STK10, RPS6KA1, JAK3, MAP3K5, ROCK2, KSR1, ERBB4, TNK2, ZAP70, PDK1, WNK2, PAK5, NEK7, TSSK3, MYT1, MST1R, SIK3, ULK1, ATR, IRAK1, FYN, FLT3, ATM, PKN2, FRK, INSRR, MAP3K19, MET, MAP3K2, CILK1, CDKL3, CLK3, MAP2K6, KIT, ROCK1, FGFR4, CDK4, CDKL1, MAP3K1, DYRK2, SIK2, SLK, MAP3K20, BRSK1, MOS, PAK2, GCK, STK25, EPHA1, PIM3, MAP2K2, DYRK1A, STK11, MAPKAPK3, MAP2K5, TTK, MUSK, ENO2, EIF2AK3, CDK17, NUAK1, FGFR1, ALK, CDK10, GRK1

Column: pnas.2521848123.sd05.xlsx-Sheet1-Gene_symbol
Genes (477): EXTL2, PI4KA, PIGV, DPY19L3, NDST1, STX18, GGA1, ST6GAL1, GOLGA8A, POFUT4, B3GNT4, MGAT5B, PLEKHA8, B3GALT1, CERS6, B4GALNT2, PITPNB, COPE, GOPC, PIGF, AP4S1, XYLT1, RAB1A, TRPM4, COG6, STX5, SEC11C, SMPD4, PIGQ, STX16, GGA2, SLC35E1, RAB3GAP1, SGMS2, HS3ST2, TMCO1, ARFGEF3, GALNT5, UGT8, ATP7B, ARL17A, STX6, NSDHL, B3GNT9, ST3GAL5, RAB34, PIGG, MAN1C1, RAB6A, PLEKHA3, CLTA, SLC35H1, DPY19L4, GNPTAB, PXYLP1, GBGT1, B3GALNT2, YIPF3, C1GALT1C1, MANEA, GOLIM4, FKTN, CHST13, HS3ST3B1, ST6GALNAC1, GOLGA5, SLC50A1, AGPAT2, AP3S2, B4GALNT3, GDI1, AP1M1, COG1, TRAPPC10, RAB2A, COPG2, ORMDL1, GAL3ST1, HS3ST5, EXTL1, OST4, RAB11FIP5, SAR1A, TRAPPC3L, COG4, RAB41, MGAT4B, RAB21, FUT9, TRAPPC2L, SEC14L1, TMTC2, SLC35B4, FUT2, LARGE1, CHPF, PIGZ, XYLT2, SLC16A13, SLC35D1, MGAT5, CHST11, CHSY3, GALNT15, GNPTG, CHST10, HS6ST1, ALG5, ALG8, B4GALT5, B4GALT4, CLTCL1, NAGPA, PGAP2, EOGT, GALNT1, PIGT, TMF1, RAB39A, RXYLT1, MANEAL, B4GALT6, ARFRP1, MGAT3, PIGN, ARFGAP2, GAL3ST3, PIGM, GPHRA, GOLPH3L, NDST3, COLGALT2, B4GALT2, CHST14, A4GALT, SYS1, GCNT7, ALG11, CSGALNACT1, B3GAT2, GOLGA7B, YIPF5, ST8SIA4, FAM20B, COPZ2, ALG2, POFUT3, SERINC5, ARAP1, VPS54, C1GALT1, TUSC3, MAN1A2, B3GAT3, FUT7, ALG13, B3GALT2, CHST1, POMT1, TRAPPC3, POFUT2, VTI1B, CHST6, CHST3, ARFGAP3, PIGC, COG2, GAL3ST4, B3GNT6, VAMP4, DENND4C, DENND5A, VTI1A, TMTC3, CHSY1, ST6GALNAC3, SAR1B, TRAPPC11, SLC30A6, TRAPPC2, UST, STT3B, GCC2, GOLGA1, ATP8B4, MMGT1, DPY19L2, POMK, AGPAT5, TRAPPC6B, TRAPPC9, ATP2C1, SLC35A4, RAB36, MGAT4A, CHST9, B3GNT5, OSBPL6, GOLGA2, RAB10, FKRP, B3GLCT, RAB39B, NUCB1, ALG1, LARGE2, PIGX, TMTC4, GOLGA8B, BET1, PIGW, SLC35A1, TMTC1, AP1B1, CHST2, PIGK, ST6GALNAC4, HS2ST1, HS3ST4, ALG10B, SLC35B1, ATP2C2, DYM, POFUT1, POMGNT2, EXT1, GALNT16, SLC39A14, OSBPL5, GOSR1, FUT6, SEC22C, GPAT4, COG5, POMT2, GOLPH3, GALNT10, CHST7, AP3M2, RAB1B, COPB1, GALNT11, AGPAT4, FUT8, STX17, NDST2, VPS51, AP1S1, COLGALT1, ALG12, GOSR2, AP1S2, GCNT4, BLZF1, VAPA, B4GALT3, COPG1, YIPF4, GALNT3, UXS1, STX10, AP3M1, GCNT2, GALNT9, ALG10, GCNT1, ST6GALNAC6, ST8SIA5, CHST4, USP6NL, MGAT4D, SERINC3, RAB18, B3GALT6, GGA3, DPY19L1, MGAT4C, B3GNT3, FUT3, SLC33A1, GALNT2, TRAPPC1, AP3B2, COG3, COPA, RAB37, PIGP, GALNTL6, AP1M2, TRIP11, GOLGA3, FUT4, COG8, SLC35B3, ST8SIA3, GALNT12, GOLGA4, CSGALNACT2, SEC22B, GALT, ST6GALNAC2, ZW10, ARCN1, ARFIP1, CERS2, GCC1, BICD2, ST3GAL3, MGAT1, ARF3, ALG6, B3GALT5, A4GNT, TGOLN2, LAPTM4A, STT3A, COPZ1, SLC38A10, VAPB, AP1S3, USO1, ST3GAL6, ACBD3, ORMDL3, SLC35A5, ARL1, RAB43, GALNT8, CERS1, SGMS1, AGPAT1, GBA2, PACS1, PIGB, YKT6, AP3S1, ST6GAL2, GORASP1, RFNG, RAB7B, MAN2A1, SEC11A, NDST4, GALNT4, UGCG, GOLGB1, EXTL3, PI4KB, AP4M1, AP4B1, SLC35A2, HS3ST3A1, CLTC, GALNT6, GORAB, B4GALNT4, ZFPL1, GXYLT2, B3GNT7, B3GAT1, FBXO8, TRAPPC12, SLC39A13, RAB11A, RAB33A, SLC35D2, CERT1, GOLM1, TRAPPC2B, GORASP2, HS3ST6, PIGS, FUT5, SLC9A8, GALNT7, YIPF6, CHST15, ABO, VMA21, XXYLT1, B3GALT4, B3GALNT1, PIGO, YIF1A, OSBPL11, GXYLT1, CHST8, COPB2, SLC35C1, PIGL, GCNT3, RAB6B, ARFGAP1, COG7, SMPD3, ATP7A, PIGU, ALG3, AP4E1, EXT2, RAB30, KCNS3, GALNT18, GOLGA7, ST8SIA1, SLC30A1, GAL3ST2, B3GNT8, MAN2A2, TBC1D20, SLC9A7, ALG14, AP3B1, SLC35A3, SLC39A7, TRAPPC5, B3GNT2, TLCD3B, MPPE1, B4GALNT1, POMGNT1, VPS52, RGP1, AP1G1, ABCA5, PIGA, GALNT14, GALNT17, CHST5, SLC35G2, RIC1, ST6GALNAC5, MAN1A1, SLC26A11, SLC35B2, PITPNM1, DENND4B, TRAPPC6A, YIPF7, ST8SIA2, HS3ST1, ST3GAL1, RAB2B, VPS53, B4GALT1, ST3GAL2, TRAPPC4, MGAT2, HS6ST2, ARFGEF1, ST3GAL4, GALNT13, OSBPL9, CERS3, AGPAT3, AP1G2, FUT1, B4GAT1, GOLT1A, SCYL1, CHST12, CHPF2, ASAP2, RAB33B, B4GALT7, ARF5, BICD1, PGAP3, STX11, POGLUT1, DPM1, LFNG, ST8SIA6, ALG9, GOLT1B, ARF1, MFNG
